Paper: PMC4826240
Gene lists read by software from the paper's tables and supplementary files (Rummagene). Names were converted to human gene symbols, whatever the organism studied; row order is not kept.

Column: oncotarget-07-4746.nxml--Node_name
Caption: Starting from CDR**1**  Hub nodes within miR-671-5p targets’ networkBNC2CAGGTA_V$AREB6_01 [ZEB1]CTTTGA_V$LEF1_Q2 [LEF1]CXCR4ETV1GAB2GRID2JAG1LMO3NR1D1SRPK2TGGAAA_V$NFAT_Q4_01 [NFATC1, NFATC2]V$FOXM1_01 [FOXM1]V$GATA1_05 [GATA1]V$GATA3_01 [GATA3]VSNL1Threshold
Genes (10): BNC2, CXCR4, ETV1, GAB2, GRID2, JAG1, LMO3, NR1D1, SRPK2, VSNL1
